Paper: PMC7397874
Gene lists read by software from the paper's tables and supplementary files (Rummagene). Names were converted to human gene symbols, whatever the organism studied; row order is not kept.

Column: supp_gr.257840.119_Supplemental_Table_4.xlsx-Erythro_variability-Unnamed_1
Caption: Supplemental Material
Genes (55): FOXD1, FOXO4, SP2, GSC, NFKB1, EGR4, HOXA5, ELK1, NFYB, FIGLA, ID4, NEUROD2, NFYA, ZEB1, MNT, PITX3, BHLHE22, ESR1, JUNB, ETV6, FOSL2, NEUROG2, CUX1, PKNOX1, NR4A2, NFIX, TFEB, GATA5, FOXP3, SNAI2, TCF3, NR3C1, TFE3, FOXI1, MEF2B, FOXD2, MLXIPL, GSC2, FOSL1, PPARG, MEF2D, BHLHE40, TP63, NR3C2, EHF, FOS, GATA2, NFIA, TBX19, KLF14, TBXT, GATA3, FOXO3, TCF4, FOXL1

Column: supp_gr.257840.119_Supplemental_Table_4.xlsx-NMF_genes-Unnamed_1
Caption: Supplemental Material
Genes (178): CPOX, ALYREF, ZNG1A, CFAP298, MRPL19, MIDEAS, MDH1, MIMS2, APOE, CS, RABEP1, AIFM1, JMY, CDK6, GYPA, TIMM13, SDHD, TTC1, XRN2, MRPL11, ZFR, GATD3, PTPN11, RHCE, LCP1, CIMIP2A, DKC1, HNRNPA3, GTPBP4, ATP5F1D, POLR2K, EGR1, TUBB2B, EPRS1, DSE, DNAJC15, SCP2, PPIAL4E, FBXO7, PHB1, ILF3, TRIM59, ZC3H15, CNPY2, RNASEK, EIF3J, TUFM, CPT1A, PFDN2, NOP16, YWHAQ, PRC1, PSMC3, UQCRC2, ERGIC3, NMT1, RSRP1, SNX3, UBE2N, VPS35, QRICH1, MRPS11, BLMH, ALAD, BPTF, HSP90B1, CYC1, ECHS1, NAA50, IDH3B, EPB42, CLEC2D, COA4, LIN7C, DAP3, TM7SF3, S100A10, NUDT19, CYTL1, MRPS28, OCIAD1, DDX24, NOP56, PDIA6, CORO1C, ACTR2, ABCE1, JUNB, MRPL1, PRDX1, ZC3H4, MRPL37, KNOP1, PWP1, MRPL24, TAF9, HEMGN, PPOX, NIFK, COPS6, LBH, MRPL2, VDAC1, RARS1, SLC4A1, EIF4EBP1, ARPC5, REX1BD, CIAO2A, PYURF, IRF2BP2, CTDNEP1, RBM17, SLC2A1, SERF2, CTNNBL1, IFTAP, MCM3, LSM1, DARS1, MRPS34, EIF4E2, PHPT1, RNF181, H1-10, SMC2, HSBP1, ELOC, MRPL22, ALAS2, SRRM2, CTSL, THOC2, DDIT4, SUPT16H, OSTC, TOMM40, TMBIM6, PNMT, TRIR, LYAR, PSME2, MAD2L1, VAMP8, SRSF1, TLK1, GADD45GIP1, SMC1A, PPP2R5E, NUP93, ADSL, GUCD1, NME2, UCHL5, HBM, IQGAP2, SH3BGRL3, NUDC, PSMA5, RPS26, COA3, MPC1, S100A8, DBF4, G3BP1, WSB1, SLC71A2, SNW1, ODC1, ZFP36, PSMG1, MALSU1, ADNP, EIF4G1, SRM, ARID2, MTPAP, SPCS1

Column: supp_gr.257840.119_Supplemental_Table_3.xlsx-Human_variability-Unnamed_1
Caption: Supplemental Material
Genes (142): BCL6B, ZEB1, ETV2, MLX, HOXC13, ETV5, MEF2A, RFX4, HOXD11, ERF, RFX5, MYF6, RELA, MEF2B, SP2, E2F4, SOX4, SPIC, NKX6-1, EGR1, JUND, HOXC12, TBX2, ELF3, ETV6, REL, YY1, TFAP2B, SOX10, TCF3, ELF4, FOSL1, ERG, FLI1, ELK3, ZNF354C, RAX, TBX4, E2F6, ISL2, SP3, JDP2, NFATC2, INSM1, TEAD4, GATA2, ZIC3, NR2F1, STAT3, NHLH1, MEF2C, ID4, MAX, HOXC11, USF1, ELK4, ETV3, GBX2, SREBF1, HINFP, NFYA, NR3C2, NFIL3, MEIS3, GATA3, BATF3, FIGLA, KLF14, FOXP2, GATA5, NFE2, RFX2, SP8, SOX21, ELK1, TFAP4, EHF, SNAI2, SPDEF, KLF16, KLF5, RUNX2, GLIS2, HOXB13, CREB1, MNX1, ETV4, FOSL2, CLOCK, TFAP2C, TBX15, HEY2, MEIS2, ZNF263, ETV1, NR3C1, TEAD3, CREB3L1, PPARG, MSC, ELF5, SPIB, VENTX, ZBTB33, USF2, GRHL1, LBX2, BHLHE22, MGA, TCF4, NFIC, SP4, CEBPG, NFKB1, KLF13, E2F7, GMEB2, RARA, JUNB, FEV, GSX2, RFX3, TEAD1, NRF1, ATF7, MNT, TBX20, TBX1, BHLHE40, SPI1, MEF2D, FOXP1, CTCF, ESR1, SP1, NFYB, YY2, IRF8, FOS, ETS1, HOXB3, TBX5

Column: supp_gr.257840.119_Supplemental_Table_3.xlsx-List_of_TF_motis_in_multi-venn-Unnamed_2
Caption: Supplemental Material
Genes (118): BCL6B, GATA2, TBX20, MEIS2, ETS1, SP2, NFIC, NKX6-1, INSM1, TCF4, FLI1, RAX, STAT3, GRHL1, MEF2A, FIGLA, ETV3, E2F7, NR3C2, TEAD1, CREB3L1, E2F4, MAX, E2F6, KLF14, TBX5, KLF16, TFAP2C, HOXC13, HOXB13, JUNB, TEAD3, NFIL3, PPARG, CTCF, YY1, SPIB, GLIS2, HOXC11, NFATC2, NFE2, TCF3, SP4, RFX5, FEV, FOSL2, NFYA, NRF1, ERG, MEF2B, RFX2, ISL2, ESR1, SPIC, ELF3, RFX4, MLX, MNX1, SP8, ETV2, SOX4, NR2F1, KLF5, ELK3, FOSL1, BATF3, REL, TBX4, SNAI2, EGR1, RFX3, ETV5, ZNF263, HOXC12, GATA3, JUND, FOS, TEAD4, SPDEF, VENTX, JDP2, ID4, MEIS3, FOXP2, GATA5, USF1, ZEB1, TBX2, LBX2, MEF2D, ZIC3, RARA, ERF, ZNF354C, RELA, TBX1, MYF6, CREB1, SP1, TFAP2B, GMEB2, CEBPG, ETV1, FOXP1, SPI1, ELK4, NFYB, MEF2C, ELK1, ELF5, BHLHE22, ETV6, ZBTB33, SP3, YY2, ATF7, RUNX2, ETV4
